Paper: PMC4912626 (part 2 of 5)
Source: Rummagene, which extracts columns of genes from supplementary tables. Genes are given as human symbols even where the study used another organism, and not in the table's order.

Column: ncomms11903-s6.xlsx-Figure_S3-Unnamed_1
Caption: Supplementary Data 1List of all genesets used in this study to perform computational analyses
Genes (2459): EGFL6, CLMN, KHDRBS1, ZRANB3, GTF2IRD1, FOXJ2, RAB4A, SHROOM2, TSHZ2, TUBB2A, DSTN, HSPE1, NUDT4, MANBA, KMT5B, KCNU1, NPTX2, SLC1A4, SCMH1, CEP78, NRG4, CACNA2D3, ZIC5, DLGAP2, GJA1, PLEKHG6, PMAIP1, SLAIN2, OLIG3, ARID2, SLC2A3, MAGI1, LRP8, RASA2, TMEM51, ZDHHC14, PTPRR, PPTC7, ARHGEF28, PDGFC, TFRC, SRP9, SLC35F2, ARSJ, NDFIP1, NECTIN2, TIAM1, PMS1, SYNPR, PRKCH, IMMP2L, FBXO36, ADORA3, CNPY1, CDKAL1, MAPK13, KLF13, TANC1, UHRF2, NFKBIA, CKAP5, AKAP8, RNF180, TENM2, ABRA, ELF3, EBF1, MSH6, TRIM36, EGFLAM, RRAS2, ARID3B, SLC9A8, MRPS23, DCTD, DAB2IP, RNF111, ERRFI1, TBC1D23, HAS2, ATP6V1H, LIF, BCAS3, SLC35A3, ACLY, AP4E1, HVCN1, SOX30, EIF4A2, CTNNA2, RNF182, VPS26A, CRYGD, LARP6, TXNRD2, MASP1, FHL2, ESRRB, MYC, WDR91, NABP1, CCND2, SOX13, LRRTM4, PDE1A, CUL2, WNT5B, PTGFRN, SHROOM4, RAX, GTPBP4, MBIP, SIL1, RGL1, ERLIN1, NOD1, IREB2, MON1B, PANX1, ELP4, FRYL, MTMR1, YES1, DNTT, ELL2, IL10RB, GGT6, DLL1, SMARCA2, CISD1, EPHA1, TTLL11, NAPRT, ADD3, NKX6-1, PDLIM1, ADGRB3, OTUD7A, KLHL5, ANP32A, POLR3B, DEPTOR, CABLES1, DPYS, DAAM2, ACSL5, TYRO3, PTPN14, MYOM1, RERG, EHHADH, SND1, MS4A10, CUL5, RRAGD, SERPINI1, STAC, PVR, TYRP1, HAND2, FOXO1, ELK3, MREG, FLG2, SYNE1, TRIM62, SH3GL2, MTMR3, C1GALT1, NR1I4, KLF8, IER2, CIC, WASF3, NHS, SKAP1, SLC7A9, NPEPPS, COL1A2, STK39, LAG3, SPATA16, SLC39A11, ADGRL2, DPPA4, ZFP57, PEX7, KLF4, PTK2, TCERG1, SLC35F4, OGA, MBOAT1, HNRNPU, TMOD3, SORL1, OTOS, KLF9, TRIM26, SPATA2, DNAH2, HS6ST1, RASGRP1, NFIB, CENPA, ENC1, URM1, GPBP1, DUSP10, CYP19A1, SLCO2A1, WNT10A, SPTLC1, TBC1D25, COMMD7, TNFRSF8, IQGAP1, IFNAR1, ID3, MED26, CAPN11, TWF2, CD44, AMOTL2, LBX1, ZCCHC7, NRDC, CD2, RHBDD2, CADM1, RRN3, THUMPD3, MSRA, CAMK2B, SELENOK, PIK3R5, GAD1, MARK3, BIRC6, RYR2, TMEM17, LIN7C, ZC3H11A, OXR1, STARD13, CUEDC1, COL16A1, B3GNT6, FBXO42, CPEB4, NDUFS4, MSX2, CHCHD2, ERBB4, KIT, HLF, ATP5IF1, FIG4, RFTN1, SALL1, BAIAP2L1, FBLIM1, UBQLN4, C1QL2, ALDH1A2, SPON1, MIF, UNC5A, AKAP12, LEMD3, YEATS4, FTSJ1, DNMT3B, GSTA2, NUP107, ASB13, CLEC12A, TBC1D21, ARHGAP28, MRPL39, POGZ, MAD2L1, SRC, RGMB, HELZ, GNS, XPNPEP1, ZNF423, PLEKHA1, CD2AP, ZFYVE9, SKP2, USO1, CAMK1D, PTCH1, ST8SIA3, EFNB1, DOCK5, FOXN3, PRP4K, EMX1, CALM2, CXCL13, MTNR1B, FOXI2, MAX, FGF10, NXN, SMTNL2, EXOC2, MAFB, PRDM13, SPATS1, GABBR1, ARID5B, EDIL3, GPR158, HACD1, PJA1, UGDH, PPP1CC, MAPT, TMEM108, OPTN, TBC1D9, RAP1B, DPPA2, EPC2, GNG2, CAMK1G, SMOC2, GPD2, CNOT6, SOX3, ETAA1, SP9, RCOR2, ST8SIA6, DOCK4, BARX2, PRSS2, GBX2, PLA2G4E, ATOH1, ANKRD6, DLGAP3, PAX3, KSR1, MICU2, ADAM19, DCLK2, DAPP1, PGS1, TANK, MSRB2, DCSTAMP, MELTF, SGCE, BCOR, RFFL, KCNA3, NT5E, STOX2, SAMD7, MCL1, MDGA1, SBK1, DYNLT5, FYN, RBMS3, ZMIZ1, NHEJ1, IPO11, NR1I2, ABL2, MOB4, PHC1, BNC2, EFNB2, ENOPH1, COQ2, RPS19, GRIP1, SUMF1, TIPE3, TSPAN33, ZC3H13, SOCS3, CTLA4, TSPYL1, RWDD3, RANBP17, PLB1, DYRK3, SH3GL3, ZMYM3, PCCB, SYT5, G6PC1, RERE, GRM4, ADCY5, PHF13, ODAD4, IFT52, CUBN, IRF1, MOAP1, WDR82, GPR26, RXRA, KLHL2, TMEM26, VPREB3, AEBP2, GALNT13, CAPS2, GSX1, DTNA, ZFP36L2, CELF4, FGF1, RBFOX2, GOT2, YWHAH, SHROOM3, MSI2, DTNB, DACT1, FOXC1, HOMER1, CD47, CAP2, ENPP3, SPRY4, STX3, SPSB1, EMB, SOAT1, HPD, USH2A, ARPP21, CD83, TPD52, UACA, CTNNA3, GSTA3, BAZ2B, WAPL, CCDC63, PKNOX2, ZNFX1, SIX1, ADGRF1, CHD1L, TCERG1L, MOGAT2, PSTPIP1, GNG12, SOCS2, IRGQ, ZMAT4, ANKRD35, MYBL2, MOB1B, CORIN, DDX3X, NUDT7, TTN, MKRN1, ABHD2, PIM3, RIMS2, CLDN12, TTPA, TNPO3, SERPING1, ABTB2, SNAPC3, ITGAM, TMEM154, POLR2E, NSD2, CDC73, ECE1, SLC28A1, TRIM28, NRCAM, DARS1, CHD9, PRKG1, PTGS1, HOOK3, ZFPM2, TEAD1, SLC4A7, ALG13, GLRB, PRKCQ, NRXN1, PLVAP, PCDH10, SORBS2, GBP2, PPP2R2D, FOXK1, TIMP4, ATP23, PTGER2, RAB3GAP1, ZMAT5, ELOVL2, STIM1, HOXB1, BCL2L1, RBPMS, PRDX6, ITGB3, PLCL2, GJC1, AGPAT3, PTPRG, SLC25A36, GPR37L1, LRRC1, BCAT1, EFHC2, NETO1, HAS3, MSI1, UBE2D1, PRKAG2, SLC22A5, POU2F1, VEGFC, PSAT1, RBFOX1, CHD6, STAG1, PPP1R3B, AP1M1, REPS2, GPC4, ARAF, COMMD10, INPP5A, ITCH, PDSS1, EIF2A, SCHIP1, FZD8, CXXC1, SEMA3E, GPRC5A, POU4F2, CD38, ENSA, NRP2, WRNIP1, GRSF1, TOM1L2, SLC35C1, EPN2, SLC12A7, PCNX1, TIMM10, PYCR2, ATG2B, RTN4, PDE4B, GMDS, ZBED3, ACYP2, SCAP, CDH13, SERINC5, DUSP1, ZFP1, ZHX2, RFTN2, LRRN2, TMPRSS11E, L1TD1, FBXL14, NAB1, CASP3, MYO5A, CTBP2, TGFBR3, SLIT3, CACNA1C, YIPF7, LAPTM4B, ADGRL3, FSCN1, CDH8, RB1, NRIP1, MMP2, PDE7A, MAGI2, TCF15, SLC7A14, MTHFD1L, EZH1, IL17RD, SALL4, PRDM1, ABLIM2, CHGA, ENO1, ASPM, CC2D1B, FBXL13, ANXA11, WDR47, KCNJ8, PTP4A3, KCNJ16, SMAD7, FGF3, MRPS18A, XPO6, MANBAL, TNK2, ARRB1, PAPPA, LGALS8, RNASE10, SOX11, NUDCD3, SLC18A1, KCND2, SFTPD, LHX8, PRMT8, BRD4, ARL4A, ANGPT1, TBL1X, ASS1, DIXDC1, SVIL, FCRLB, SYT9, L3MBTL3, TRIM40, FOXP4, CIMAP1C, DNAJB6, BMI1, HEG1, EIPR1, RARA, DUSP26, CALML3, MAP4K4, USPL1, KDM7A, BMP2K, GRB10, ARHGEF3, MOB3B, HIVEP2, CSNK2A1, ENOX1, HRH4, SDK1, FGFR1, KCNJ12, BACH2, IRX6, KLF15, SMARCC1, ATIC, CCND1, SLC5A11, SP1, TRIO, GLI2, SLC24A2, DHX8, UBE2E2, CREBL2, GPR85, SLC28A2, PSMD12, RAB12, SORT1, ARL4D, TFDP2, MFGE8, PHF21A, REV3L, COL5A1, ULK1, CAVIN1, LRRC2, NINJ2, RUNDC3B, SLC14A2, KYAT3, GLIS3, PLXNA4, SLC7A1, CCDC3, GRM7, TAAR5, CPAP, LRFN2, CLINT1, MED13L, NEDD4L, PORCN, NCAM2, LRRC49, CD180, NF2, RELN, MBP, TTC29, PEX26, IGF2BP3, EPHB3, GALNT18, FNDC7, SPRY2, RAB38, EIF4E1B, PDE11A, PLXNA1, SP8, SOCS7, SMAD2, SLC12A8, CD40LG, SHF, ELOVL6, BARHL1, RALB, SERTAD4, LARS1, NPM1, FHIT, FRAS1, MDGA2, QKI, UBE2H, ONECUT1, HPCAL1, TCP11L2, ATP8A2, GALNT10, H2BC14, SOX6, SNRPN, SLC25A33, ZSWIM5, DPP4, TMEM59, MCM3, TBC1D15, NTN1, TCF7L2, AFF1, PRDX4, MAGEA10, ZC3H15, RTP4, MSLN, ARMC10, ACSL4, NF1, GSC, CORO6, POFUT3, ACVR1, RNF150, GAN, PALM2AKAP2, CAMTA1, RPAP1, CHEK2, FLNB, DAPL1, ATAD5, ZNRF1, LGR4, ASPSCR1, SH3D19, NSG2, CDX4, GFRA1, CMAS, HSPG2, CLOCK, SGMS1, CXCR3, SUFU, IFNG, RBM14, NANOG, DSE, LIMS1, BABAM2, USP14, ADAMTSL1, ETV5, EEF2K, GRM3, RAF1, CBFA2T2, USP3, PAWR, FBXL3, CWF19L2, PAK1, PTP4A2, ACTN4, TMED10, PARD3B, LCP2, UNC13B, KLHDC8A, TTLL5, PIP5K1B, BST1, TASP1, TRIML1, LINGO2, AHCY, MS4A7, MTMR12, ADGRV1, RBL1, OAF, VEGFA, EN1, KIF18A, RAB29, EPHA3, OPRD1, IGF2BP1, TFEB, CPSF6, SEC16A, SOX9, ZBTB44, ZNF219, SLC9A7, EHF, DND1, DGKI, IFITM1, CDC42EP5, DAP, GRIK3, AMOTL1, GCLC, NDUFA9, ITPRID1, ITPR1, HSPB3, PARD6B, PARD6G, EYA1, YWHAG, ALDH4A1, CHST10, DNAAF11, GTF3C3, SAXO6, LARGE1, SLC39A14, ABL1, PDCL2, HNRNPR, SLC9A2, DEFB1, XPNPEP2, CAPN5, RFX4, MCTP2, GPNMB, SMYD2, LRPAP1, DNAJC18, MKNK1, PUM1, CDKN2AIP, RIOK1, ATP8A1, NCOR1, DOCK7, PTPN2, ATXN7L1, LDHB, FZD7, ASCC1, DRD3, TLNRD1, CUL4B, KIF21A, NPAS3, DNAAF5, CLSTN2, DNASE1, PFDN1, SLC25A26, USP9X, DAXX, MCC, TCF4, RNF141, WNT11, DNAJC12, CDH3, BDNF, SPIRE1, DLGAP4, TLR1, ERF, PLD1, ERC2, LCE1D, MAPKAP1, UNC5B, RABGAP1L, ZBTB24, LRIG3, SHOC2, DHX32, B3GNT7, LIMA1, VSTM2A, FUBP3, BCO1, SOX5, NHLH2, CCNA1, ZDHHC20, TLN2, ZDHHC9, GRIK1, SAMD5, NID2, MICAL1, DOCK1, JAZF1, SLC9B2, AK5, ASTN2, RORA, MPDZ, JAM3, PLPP1, IGSF3, TRPM3, CNNM2, RNF216, TUBB2B, NUP98, ARL4C, NTRK2, TAAR6, CDK6, B3GALT2, TRIM24, TAF13, KCNA10, GALNT7, MCF2, MBTPS2, SCN5A, KCNG3, EPHB6, SHE, EED, SPESP1, BMP4, NKX1-2, CHMP2B, GOLPH3, ADGRD1, SLC2A9, TLE3, RB1CC1, RIMS4, GLRX5, UTF1, FEM1B, KNG1, ITGB5, LEMD2, SH3PXD2A, KCNB1, RUNX1T1, AVPI1, SPIRE2, KBTBD8, LACTB2, TRIM2, ARHGAP17, GRID2, CYP7B1, ARHGEF18, ATG7, PRRG4, GPC6, LOXL1, RASA4, PTPRK, XRN2, FBXO15, VIT, THPO, F2RL1, FOXB1, VCAN, SSBP2, NFASC, PDE8B, THSD4, MAL, SOBP, PEX13, MDM4, CDO1, GRIK2, KIF5A, OSM, BDKRB2, SERINC1, SH2D1A, TRPS1, PPP2R5C, PIM1, SLC35G1, ZYG11B, LYST, FMNL2, P4HA1, SLC29A1, MYH13, PMP22, SETD7, ADGRB2, STMN2, ARHGAP23, LYSMD4, HAO1, SLC25A1, LIX1, DPYD, CCN2, CEP112, ZMYM2, PODXL, CAPZB, PNLIP, IRX3, ALDH1B1, SLC71A1, EDA, KLF6, SLC16A9, CCDC28A, HDAC2, RPL38, GNPDA1, PATZ1, NLRP6, KLF2, MICU1, UBR5, JUP, SPRED2, ASPH, SETDB1, ATXN1, GADD45G, ACP5, MAD1L1, ARHGAP25, NELFA, LMOD3, MRTFB, EYA3, EOMES, LYRM1, RPS6KA2, RDH10, MITF, CD24, RYBP, FBXL5, PPP2R2C, TNKS, TMEM126B, PRICKLE2, ORAI1, DMD, TTLL6, KLHL31, PLS3, RARB, EXT2, TBCA, CYBRD1, PRDM14, CCDC73, JAKMIP1, SGCZ, NCAM1, GOLGA3, ARMCX1, RPS6KB1, B3GNT2, FOXN2, ACO1, SNX19, IL17D, CADPS, GPCPD1, SNAI1, ZNF148, FREM2, GRHL2, DGKE, ZFP42, PDPN, ROR1, FBXL20, LPIN1, DENND2C, LCE1E, ZFP36L1, USP47, DMRTC2, MYL4, ITGA9, SMG7, FBXO30, SRSF3, OTX2, LRBA, TSPAN15, TMC1, GEMIN7, ZMYM5, IMPA2, GHSR, CACNA2D1, TIGD4, POPDC3, RRP1, GTF2A1, FAT3, A1BG, JARID2, BTBD9, CNTN4, PRTG, CHN2, AIM2, EPC1, EPHA5, NKX2-2, ABCC9, GPRC5B, FOXD3, STON2, GAD2, OPCML, PDE3A, PIGN, CPLX4, TACR2, CNOT2, CERS6, NDUFS1, ETS1, DDIT4, HRH2, OSBPL6, PRELID2, SPATA3, MYL1, CNR1, SIPA1L2, CHCHD3, FGFR2, BTBD16, FNBP1, CFDP1, CKAP4, IVNS1ABP, PRIM2, ITPRID2, GTF2I, RELL1, ABTB3, RRAGB, GRAMD2B, MACROH2A2, ZIC2, SCML4, UNC5D, H4C8, DOCK9, CRTAC1, PHB1, PDIA6, CD9, CACNG7, MMP20, KAT7, PTEN, YWHAZ, LIN28B, NPHS1, CEP68, SLC1A7, GFPT2, PCCA, NR0B1, CHD2, ASB18, IMPG1, TRIM71, HS6ST2, EIF4E2, FBXO32, LEFTY1, CDK5R2, GLUD1, MCU, FAT1, SSR3, RBAK, ZBTB17, TMC7, GRAMD1B, UGCG, LZTFL1, MKRN3, G6PC2, FYB1, EXOC4, TNFSF10, CLRN3, CACHD1, BDH1, DOCK2, BCAR1, NKX6-2, MTF2, TERF1, TRH, EIF4G3, ELOVL7, CADPS2, TRIB2, SERTAD2, ST6GALNAC3, VANGL1, TMEM87B, CIDEA, ICA1, HMGN2, PNPLA7, KCNH8, KCMF1, CALN1, PDGFRL, PGM1, SORCS1, WHRN, FXR1, SIDT1, WNT3, CACNA1A, DCTN1, CYP1B1, MAP4K5, FOXD1, ATP10A, ITPK1, PROM1, DMRT2, PARVB, HDHD5, PDSS2, PPP2R3C, BCAS1, OSGIN2, LARP7, NR6A1, ABCG1, GJA5, EFHD1, LANCL1, WFS1, KCNJ6, TBX18, TAPT1, DUSP16, COX6A1, LEMD1, WSCD2, NR5A2, UBAP2, EPS15L1, P4HA3, RPTN, CDH5, PIK3AP1, ITSN2, RCN1, CCNJL, DMKN, PANK1, TCEAL8, ADNP, GPT2, SRGAP1, ANAPC13, LIPC, CNOT12, AKAP7, STX8, CTSC, CTNNA1, NODAL, WSB1, RBMX, DIDO1, CLYBL, SLC7A7, GNA14, POMP, LIMK2, RAP2C, MS4A5, TEX2, TBXAS1, HINT3, SNCG, TMEM140, GPA33, ME3, NUDT3, LSAMP, FARP1, GPRASP3, DMXL1, SOX7, ARL6, ZNF568, LRRFIP1, SACS, SKI, IZUMO1R, PRPS1, PARD3, ANKS1A, CCNE1, CCDC39, DDX47, ELAVL4, LMNB1, CLDN3, WDR1, COX4I2, SAE1, ARMC2, LAMC2, MRPS31, SLC25A13, EBF4, LATS2, HOXC13, SCNN1G, FN1, TLE4, PRKAR2A, PIGL, RBMS2, SLC15A1, LRRC36, ARL15, GPX4, APPL2, AKT2, MRPL45, RAD18, GSN, HOXB13, RNASE9, LAMA5, RCC2, SULF2, CLDN5, MC3R, PURG, MYCN, ZFHX2, FBXO11, CYP39A1, GLDC, SEMA6A, TSC22D1, RUNX1, GSX2, IFRD1, SPOCK1, ETV6, MTX2, BMPR1B, PCDH9, NPY1R, FEZ2, SLC5A1, PGC, NOTCH2, ARHGAP21, GATA1, COL26A1, TENM4, PCDH1, EBP, NSF, LRRC8C, SLC35F3, F11, NCF2, SCD5, CNN3, KAT6B, SCAF4, GPAT4, CITED2, PHACTR1, XYLT1, GABRA1, CDX2, ASTN1, CPE, SLC25A21, HTATIP2, TBL1XR1, GDPD5, CSRP1, BSX, CCND3, COBL, F2R, SCN3B, LONRF2, OSBPL3, GRAP2, ZMIZ2, DTD1, FRMPD1, ID4, RAD51B, POU5F1, IGFBP5, SIAH1, DYNC1I2, GNG10, TERF2IP, RAB8B, EGR2, LRRC8D, GCM2, CXCL12, BLNK, ADIPOR2, SCEL, BCAR3, ROR2, SMYD3, CERS4, OTX1, IL6ST, GALNT17, LGI1, HES1, ZCCHC10, CLEC11A, KCNT2, FOXJ3, PCDH7, PAQR3, MTSS1, PDE1C, RRP12, SRRM2, ZNRF3, ITGAV, TNFAIP6, IGF2BP2, RAI14, NUCLEOLIN, RIC8B, NXPH3, ANXA3, PPP1CB, PKD1L2, ARID1B, GARNL3, WWOX, GAP43, HSD17B3, RIF1, RND3, MYO1F, CNGA3, DGKH, APLN, RTEL1, ARRDC3, ICOSLG, E2F2, DNAH11, ZMYM1, BTG1, BARHL2, E2F3, RNF130, TBC1D13, SCN1A, PPP2R2B, PPIC, SPR, RTN4IP1, TEX10, TLX3, PIAS2, CHKA, PAK5, MYB, GLT1D1, GPR45, RPS6KA1, SDCBP2, SCAPER, PIWIL4, CDKN1A, CRIPTO, MOGAT1, CAPRIN2, RIPK2, HMGB3, FNDC1, RFC5, PRKN, TGIF1, COL18A1, SIGLEC5, DLX2, ZFYVE1, PTMA, ABCD3, HSPA4, WASF2, CDC42EP4, RNF168, NGFR, ST6GAL1, ADAMTSL4, EIF3M, COMMD2, ZFYVE27, USP29, MOV10, NOL6, ITGA1, ACTN1, IL33, PLEKHA4, TMTC1, YARS2, ITGA6, PLA2G10, SEPSECS, HYAL1, AQP11, ARHGAP29, TRAM1, DUSP12, DIP2B, CDC37L1, ETV4, SLC1A3, PTPN13, PDK1, ETV1, CALD1, USP13, AGK, NDUFS6, F13B, NFYB, MYO18A, TJP1, TRPC6, MORC1, VWC2, PAX5, MEIS1, PAX2, COPZ2, KLHL25, SNAP25, SMARCAD1, HUNK, FXYD6, PCP4, CHST1, FUNDC1, DCBLD1, CRABP1, LCOR, GRP, PPA1, SCRG1, SPIN1, ABCD4, STOML1, FOXP1, ASCL1, SWAP70, SLC7A3, PEF1, RIMS1, SLC27A4, RBBP7, GABBR2, FSTL4, TMEM40, SALL3, TRIM25, COL13A1, TMEM125, MAML3, GSTT2, DCC, PPM1A, FLYWCH2, POLE4, UBE2E1, CACNA2D4, TEC, GOT1, ONECUT2, CDK14, SEZ6, LAP3, SLC2A1, TOX2, DCLK3, ZC3H10, MAP2K3, KLHL21, NXPE4, CDK19, EPHX2, CACYBP, RAPGEF2, UBE2Q1, SUN3, ZNF106, TAOK1, BRD8, BTRC, ZIC3, FHOD3, RPE65, RBPJ, CNOT10, RFX2, AFDN, TRIM29, CLEC2D, RPS21, C1QTNF1, GRM1, LHFPL5, ADRA2A, HTR3A, HHEX, SS18, COL25A1, ELAVL2, PREP, ELMO1, PDE1B, PI4K2B, DGCR2, AGR3, PITPNC1, DOK5, SRGAP3, ZBTB7C, TESK2, ARIH1, PLAGL1, GPC5, UBTF, SLC25A53, EPHA4, YAP1, POLR3K, SMPX, PBLD, INA, MAMDC2, DAG1, KCNA2, SLC9A4, CEMIP2, OXGR1, CSNK1A1, OCIAD2, DDX17, DRD1, MTMR9, GTF2B, VANGL2, GPC3, LDLRAD3, DYM, ZFHX3, GALNT15, DNAJC15, EPHB1, SP3, A4GALT, RTL3, PLPP3, RGS20, CHSY1, KCNK5, NCALD, AHI1, CELF2, CD320, HSPB8, RHD, SYNC, TIPARP, PCBP3, ZBTB16, SLC4A1, DPM1, FRS3, MANEA, IL1B, ATP2A2, PACRG, ZBTB45, TRAF3IP2, OPA1, LIFR, HDAC4, MLXIP, RHPN2, AUTS2, SESN3, SPAG9, PBK, CD4, ADRB3, ECHDC2, TXN, PSMA6, TNIP3, GADD45A, CTDP1, FLI1, PAQR8, CLTC, MYO3A, KCTD3, MRFAP1, TIAM2, SMS, RPL11, LEF1, ATOH7, SH2D4B, PDZD4, LY75, PAX7, WIF1, ROCK2, GOLM1, STK38, SLC6A6, TTF1, LMO7, TMPO, NECTIN3, FST, LAMA1, DENND4C, ERGIC1, DUSP4, ERAS, ODF1, TRIM33, GALNT3, ABCA4, CDC42EP3, DHX40, SLC39A10, PLXNC1, PNPLA3, ATP6V0A1, WDR70, MICAL3, KRAS, SLC4A3, XIRP1, CREB3L2, EPS8, COPS5, CDYL, TMPRSS13, PSMD14, TMTC4, PIK3R1, PTPRN2, PPP1R9A, SIPA1L1, PAN3, DUSP6, ACSBG2, ALDH1A3, B4GALT5, LPP, COCH, NALF2, KRTAP13-1, EXOC1, FBXW4, EPB41, VGLL4, CCDC88C, TNP1, TNFRSF1B, DLK1, MIPEP, PDGFD, MBD1, CTDSP2, NRSN1, THEM4, SREK1, NCOA7, IL7, GRIN2B, SPARC, NFAT5, SKAP2, NSUN2, CXADR, PRICKLE1, FRMPD4, KLF3, TMEM132D, RPS27A, GNAL, EMC2, TRIM60, PITX2, FLT1, NMNAT2, ACACA, PDGFA, SLC45A1, TNS3, TOX, MGAT5B, EGLN3, IRAK3, SLC9A9, AKAP6, SLC43A1, API5, SLC44A1, BMAL1, TRIM31, ILDR1, MED14, SYAP1, HEBP2, PTPN12, ADRA1A, RREB1, RBM17, LRRC34, PTPRT, RGS8, ELF5, ARMC9, SH3KBP1, TMEM170A, FAF1, ALDH1L1, OSCAR, LYSMD3, MLLT6, ANKRD13A, POU1F1, TNC, FAT2, BRPF3, PDZD2, CNGB3, DNER, CHST8, BRD1, SERBP1, SEC11C, FMOD, CHIC2, ZBTB20, FRAT2, EN2, BTN2A2, GCNT2, GOLGA5, CDH6, ATP2B4, EXT1, UBL7, PLEKHA5, PAM, SETX, APBB2, RAB11FIP4, HSFY2, YTHDF2, MCF2L, GRB14, BASP1, PKMYT1, MGAT3, USP7, STX11, CASQ2, PAK4, CCNH, CGNL1, ETS2, HOXB7, UBL3, PLCB1, TM9SF3, SEC14L1, HPGD, MAPRE2, PPIG, REPS1, CD84, HTR5A, PNKD, ZNF638, GOLGA4, ANK3, ABR, NSMAF, NPSR1, RALGPS2, MOBP, HS6ST3, AQR, ATRNL1, SIRT1, CMKLR2, OPN4, PTPRD, TMOD2, PHF3, EIF4EBP1, WWTR1, NOCT, ZFR, TMEM38B, JAM2, TRAK1, ATP1A1, IFITM2, H4C11, ASB5, HMGCR, FADD, FGR, PARP1, CSN3, LAMC1, CCR9, ST8SIA1, RABIF, PPARG, SCNN1B, UCHL1, SCLY, PECR, SLC25A14, DPAGT1, FGD2, SASH1, CLN5, ZFP14, RAB14, YEATS2, AP3B2, PSME4, GPR107, EDAR, WNT8A, MSH2, RUVBL1, KIF5B, SEH1L, LHFPL3, NEUROG1, DYNLL1, TAF1, GPATCH2, KCNMA1, RCAN3, ITSN1, DKK1, UPP1, PLCE1, MCUR1, RNF2, COL14A1, IRX5, BCAP29, CTSF, GNAS, DSC2, GYPC, TAL2, CSMD3, NDUFB5, FARS2, SOS1, ASNS, FOXI1, RASSF3, RIGI, TRMT10B, MDH2, CNNM1, PTPN3, CEP55, RAPGEF5, ADAM12, RBM18, SYT1, KIF3A, ZEB2, DNMT3A, PDE4DIP, COPS8, REEP3, POU2F3, SUZ12, GLI3, PRDM5, MEIS2, SULF1, GALNT2, TNRC6B, TMEM131, CPD, KATNAL2, TNFRSF19, RAPGEF4, BANK1, PROK2, AGL, CCNC, GLOD5, FBXO22, FGD6, SLC22A12, FSIP1, MRPS9, PFKFB3, SIX4, NUCKS1, PPHLN1, TMEM167A, MAP4K3, FTO, INPP4B, MKLN1, PHLDB2, HPS3, TEAD4, TBX3, TTC8, FGF20, RNF19A, BACE2, YTHDC1, CDS1, MAN1C1, CDH1, PAIP2B, NSMCE2, SETBP1, MRPS5, TNS4, KCNJ2, PTPRB, ZNF296, CFH, SPP2, NR1H4, SPP1, ESM1, PDHA1, H2AZ1, TBC1D8, BCL7A, FRMD4A, RGMA, RGS12, ITPR2, NAV1, DAGLA, PBX3, SMPDL3B, SNX4, SCG2, MSX1, APC, PHC2, LGR5, PHF20, MYO3B, CIAO3, SESTD1, EXOC6, RHOB, TSPAN5, ACSL3, MGST2, E2F8, TOMM40L, LAX1, SORCS3, EXOC5, LIN54, HEXB, GALM, LAPTM4A, TMEM123, RHOF, FUT9, GJB1, C1QTNF2, MYO10, PAXIP1, LIMCH1, EGFR, PAX6, LRPPRC, WEE1, TP53, ATAD1, CRYGC, UFM1, AP3B1, SESN2, CLRN1, PGGHG, QTMAN, KIFC3, KCNJ1, SLC26A5, FRMD4B, TMEM65, ASIC2, SLC47A2, PCMTD1, ZNRF2, CHD1, PECAM1, DLC1, PDE4D, GCK, PTPRZ1, LEFTY2, NOS2, DSCAML1, GSS, LYPD4, GULP1, TMEM100, SPTLC2, LZTS1, KCNC2, KLF5, ABCC4, EIF3E, NPL, TDRD3, TCF12, ZFX, ACP6, UCK2, MACROH2A1, FRS2, RBMXL2, PLEKHG3, SOX2, AGPS, MED27, RPS6KA5, NRXN3, SFXN1, SLCO5A1, PDGFRA, SNTA1, ARL3, ATG4C, HOXA1, UTRN, AFF4, KLHDC7A, ENAH, RASGRP3, NMUR2, ACAD11, PLCG2, TENM1, NOS1AP, ZBTB2, DRC8, CUL3, GNAI2, AGPAT4, PPFIBP1, MACROD2, LMX1B, SATB1, VTI1A, POU4F3, ATP1B1, NRF1, WWC2, TRAF3, DDC, MTUS1, GABRE, TLE1, FOXD4, DRD2, BCL2, SLAMF9, ENPP1, THAP2, ADK, AAK1, MORC3, GRIK4, AQP3, CDX1, WNK1, LRP1B, MTA3, PRKCA, TMCO5A, CGGBP1, RBBP5, LRTM2, MBOAT2, HS3ST3B1, ABCC5, USP28, PITPNM2, B4GALT1, NHSL1, PLEKHF2, GDF3, NME5, XKR4, SYK, LETMD1, DHRS7, FAM3D, PSD3, RAMP2, MACO1, ADARB2, CTTNBP2, ZC3HAV1L, CCDC87, BARX1, BBS9, DMRT1, PURA, TRIM8, THBS2, SLC35B4, HOXB6, VPS13C, MYLIP, RAP1A, TNFSF11, LUZP1, CTNNBL1, ZCCHC8, FAAH, RSBN1L, BIRC3, TMEM161B, ARHGAP26, DPPA3, CDH2, UBE2D2, AOAH, ARHGEF2, CGA, PLA1A, SHPRH, GLS2, NCOA3, AKAP1, CLNK, SLAMF6, DLGAP1, KCNA6, TM9SF4, TXNRD1, PRF1, TIGD2, NUP160, SLC23A2, BST2, NAA30, RAPGEF1, TMEFF1, CDK17, PLEKHG1, PALMD, CHD7, BAHCC1, ENPP6, GALNT9, SCFD2, DAPK1, IGF1R, MYO1E, UTP6, GPR50, PDS5B, CRYBA1, DIP2C, AP1S3, DIRAS2, KSR2, G3BP2, SP7, JAK2, CCL25, SPRED1, HHAT, SLC10A7, SSR2, PCDH15, KLHL6, DMBX1, KLHL24, EIF3K, STK3, F11R, GLRX2, SLC25A46, CADM3, BRMS1L, SLC26A11, SPIC, HTR1D, NCOA1, ZMYM6, DST, SFMBT2, MYH10, KIF26B, SRCIN1, CLPB, ASXL1, CTNND2, SRSF9, PIGM, TNRC6C, SYT7, KAT6A, NUFIP2, BCAS2, AGBL3, CRADD, GUCY1A2, KCNS2, ANKRD10, AUH, CSMD1, USP48, DBX1, ERICH1, JAG1, LY86, LRIG1, ADHFE1, TRAF1, FOXA2, PKIB, SBSN, OGDH, SOX4, PLK3, ACTR2, BMP3, LONRF1, GYS2, KIF11, CREB1, SLC25A40, CRIM1, GJB3, SIPA1L3, ARHGAP15, LTA4H, GABRP, RABGEF1, TBC1D16, RIT2, KIAA1217, CRNN, SNTG1, OTUD5, FGF17, OGT, CCR7, FNTB, CD200R1, HHIP, AHNAK

Column: ncomms11903-s6.xlsx-Figure_S4-Unnamed_1
Caption: Supplementary Data 1List of all genesets used in this study to perform computational analyses
Genes (1296): TSPYL2, HGSNAT, CHST14, PARVA, PATJ, SMARCA2, TRPC4AP, GABPB1, HS3ST3A1, GPR146, CAMK2D, PKD1, SYS1, AK3, RIN3, MIF4GD, EPDR1, CD164, ABHD5, GSTCD, GSK3B, TRIP11, MAML3, NCKIPSD, TCEAL9, HYCC1, RNF43, TRABD, TIMM10B, POLK, MSRB1, ATP6AP1, RNASEH2C, APH1A, CARHSP1, SHROOM3, MAN2A1, STAMBP, MAN1A2, NMNAT1, WNT9A, RHOG, SLC36A1, B4GALT3, GBA2, UHRF2, SVIL, PTPRS, ITPKA, TDRD7, ATP1A1, VAMP3, SLC22A17, MEF2C, PLPP6, NR6A1, RYK, DPP8, CLK3, MIA3, NSMF, DOCK5, TMEM120B, TLCD5, B9D1, CPZ, CORIN, PLOD1, CSNK1G3, TLR7, TPP1, ST7, XBP1, CBLB, ALG12, CAPN6, SURF1, SPINK2, RNF217, PARP3, PXN, PLS3, CYP46A1, PRKAB2, PLOD3, HPD, FRS2, CTDSPL, VKORC1, NRIP1, ITGA5, FOXJ2, ABCD3, HIVEP2, ZIC1, PEDS1, MSX2, SLC30A4, MITF, NSMAF, SPHK1, NID1, TGFB2, GDF6, USP24, PEG3, NCOA2, BAHD1, PIGG, RFFL, ELMOD3, PRUNE1, NDRG4, FNIP1, C1GALT1C1, ISL2, SH3BP5, RHOQ, G3BP2, KDELR3, ACP5, COL4A1, PPIC, HOPX, CPOX, PRKCE, PSEN2, TPM1, GNPTAB, PAFAH1B2, RIPOR1, SLC25A4, POFUT4, CMTM8, PIP5K1B, ADRA1D, EEA1, GGA2, DIP2A, CCS, ATP6V0C, SNX24, RAP2C, TMA7, FHL3, TBC1D1, DGKQ, LRRC38, KCTD16, FAM3A, SALL2, RAI2, ENPP1, MUS81, MYLIP, BICC1, KLHDC8B, SLC25A30, SNX4, AMPD2, SEC24A, PIGK, IP6K2, MTCH1, PSEN1, HIPK1, CLCN2, KIF1C, PDCD6IP, LANCL1, TM9SF3, IGF2, CASP8, TNNC1, CUL7, CNTN4, TRAF3, MICU1, ROR2, KCTD13, LIPG, IFNL2, RBM20, EDEM1, SCUBE2, KRT8, PRRG2, TIMP2, CERS6, CNN2, ILK, LMAN1, GINS3, DNASE2, ARL4C, CUTC, PRKAA2, ARHGAP29, USP2, RSAD1, TICAM1, NUDT18, CHPT1, LMBRD1, TTC9, CITED1, SIPA1L1, ZNRF3, TNFRSF21, LRRC45, CNOT6, P3H2, PEX2, HGD, CDADC1, EMID1, RETREG2, EXT1, PLSCR3, TMEM140, OAT, TRADD, CSF1, MKX, GAB3, GPAT4, GFPT1, MVB12A, TRPM6, VRK2, BLOC1S4, RNF181, SDCCAG8, IGFLR1, PLPP4, SOS2, SHF, DNAJC10, BCAR1, FKBP9, NR2F1, TCAF1, ARHGAP17, ALG6, TSPAN3, CORO1C, DAPK3, LYSMD1, MYO1C, ITGB3BP, EIF2AK4, FRMPD1, INTS6L, CALD1, RNPEPL1, ANXA9, OSBPL8, CERT1, NRP1, FST, PPT2, SLC25A44, NDUFB2, CHMP2B, IRX5, MPC2, XRCC2, FBRS, FHIP2B, CRLF3, LTK, RNF128, CD63, GNB1, NT5C, SMARCD3, PIAS3, RNF121, SOX9, NXPE4, HACD3, ARMCX3, ADAMTS9, TMEM167A, LAMA4, LCP1, AP2A2, ATG2B, TMCO1, PCGF3, PRKACA, THAP2, ATG16L2, CFL2, NAPG, ERBB2, STIMATE, DUSP10, CLK1, B3GALNT2, VAMP2, ATP6V1E1, TOP1MT, ZNF319, CFLAR, SLC1A5, GNG10, CREB3, KCTD7, DENND2A, SSR1, SUMF2, MAP2K4, ARHGAP27, FBXW9, CD55, BRI3BP, SLC35E3, ARFGEF2, SP8, FBXW8, SPCS3, SLC3A1, AGO4, CPT2, UBE2V1, ITGB1BP1, ABHD8, GORASP2, LAMP2, FNDC3B, LRP4, SNX19, NUCB2, TNFRSF12A, CDO1, ITGAV, PRKG1, SGSH, AMMECR1L, BET1, RCCD1, MAPK8IP3, SSR4, ARL8A, COA3, TUBB6, SCYL2, TULP4, VPS37A, MEIS1, LRP8, SERP2, TMEM51, NBEAL1, PIAS1, BAZ1A, STX18, ARFIP1, SUMF1, EDF1, TRAPPC10, PARD6A, TBC1D8B, CBX4, RNF215, EGR2, DONSON, LATS2, USP27X, VAPB, OSBP, SLC30A5, SRMS, TMEM44, CRTC3, CPEB4, POGLUT3, DCUN1D4, MLLT1, FLVCR2, TIMP1, ZBTB7C, SLC35A1, PBX2, ARID1B, TRPM7, EHBP1, KLHL26, TNFRSF1A, CMTM3, ARL6IP4, MLX, BET1L, SETD7, NT5M, GTPBP3, CDC42SE2, SLC26A11, DYNC1I2, WDR91, MYO1D, LCAT, SATB2, WDR5B, EML3, PARP11, ZNHIT6, GNE, TNFAIP1, CD274, DUSP22, MAP3K3, BOLA3, CHD2, HMOX2, SLC24A3, PPP1R3B, CD2AP, SLC9A6, RAB13, PGBD1, FIS1, ELOVL1, RCBTB2, FHDC1, SMAD3, UFSP1, TUBGCP6, ZDHHC24, RAB31, PRR14, MYCBP, ADO, SENP7, YIPF6, PI4KA, TRAF4, SLC25A37, CLCN5, BMPR2, PLOD2, E2F6, ZKSCAN3, LSM11, S100A7A, NDST2, ABHD1, TM2D1, ZC3H7A, POFUT1, SLC35B2, SLC38A1, SLC25A11, CALR, FGF10, MTRF1L, CCDC120, EHD1, ELMO3, TMTC4, LAMP1, SLC9A1, USP45, ERP29, RHBDL1, PDGFRA, SEC11A, RHOJ, UBA52, HSP90B1, NAT2, RBM4, OTX1, JUN, GLIPR1, MMGT1, TEAD3, CDC14A, NRN1, MPZL1, NUDT7, ARL2, DNAJC1, RPL17, FBXO4, BCL2, PDPN, DCTN2, RUNDC1, SULF2, CCRL2, CYB561D1, LXN, TMEM175, RHOT2, TIRAP, ABHD4, STT3A, TSPAN14, PRDM6, MMAA, GMPR2, TIFA, LPCAT3, PPIB, PIP5K1A, SLC30A10, BRWD3, WDR90, EFEMP2, RECK, TCTN3, BLTP3B, ZMYND11, ROBO1, PEG10, WFDC3, CD177, CUL4A, EEIG1, ETS2, ROMO1, RABEP1, SSR3, OGFOD1, ROCK2, MAGED1, NMB, TPST2, SLC12A4, EHHADH, GOSR2, UNK, EPB41, SAT2, PCED1A, ANXA4, ABHD13, SELENON, ZHX2, EPN1, CSGALNACT1, SLC9D1, ALG5, ADCY6, FAM3C, EPS15, PGLS, BCL2L12, ROM1, PLCL2, ARHGAP1, HINT1, APOE, CIT, WDR86, RASSF3, MECP2, C2CD2L, GDE1, LACTB, RTN3, DPM1, CXADR, RAPGEF2, SLAIN2, DGKG, FMNL3, SNX32, ACP2, PACC1, SH3RF1, BZW2, INHA, DPY19L1, SHD, SMURF1, DEPDC5, TRIO, MAGT1, IQSEC1, IFNAR2, ARHGAP10, RPS6KC1, SH3YL1, HOOK3, MANSC1, TBC1D31, VPS13C, ITPRIPL2, PBRM1, ACER3, PARD6B, MFSD11, SIRT2, SAP18, IQCC, NDUFS7, APH1B, DTNBP1, SEC24D, NRCAM, SLC23A1, RPLP0, YIPF1, CD14, BIRC7, ELOA, TXNDC5, EBPL, GRAMD1A, ARHGEF17, BIVM, PRRG1, ACBD3, EFR3A, PRKD2, RCOR1, FLRT2, HMG20B, SLC35A2, C1GALT1, BANP, SH3TC2, CPNE8, MARVELD1, CLASP1, TMEM165, SPNS3, ASCC3, AMFR, SMPX, LDLRAP1, SEC13, NEU3, MYO1E, GLB1L, SELENOM, SLC27A3, MYCBP2, MAMDC4, COL27A1, SLC1A7, ZNF276, MYH10, TERF2IP, FBXL12, ADORA1, KRT18, DCTN6, ASB8, HDDC3, UQCRH, DBNDD2, TMEM198, PRICKLE3, RCN2, RETREG1, MYCBPAP, KRI1, FYRD1, TGFB1I1, TUBD1, DSTN, LIG3, BAG2, SPOCK1, EGF, B2M, SPOCK2, ZCCHC7, ERLIN1, B3GAT1, ST7L, WWTR1, ACVR2A, YOD1, TGFBR2, NAA60, GTPBP8, SCYL1, LIMCH1, PPM1D, TANK, PDIA6, DCUN1D1, F7, RCN3, CREB5, GGCX, ARL16, ZFYVE21, NPFF, MARK4, MERTK, ELAC1, CPT1C, PRDX4, SPARC, RILPL1, SEC63, NFATC1, EPAS1, TNPO2, KIF1B, RNF26, B4GALT4, TXNRD2, DDAH1, AGAP3, SRPRB, CYP27A1, NCSTN, KAZALD1, SFXN1, CDKL5, ST3GAL6, GK5, VPS8, FKBP1A, ADGRA2, ADPRS, SLC39A13, PTPRM, LIN7B, ACAD8, CAMTA2, SURF4, USP32, TPP2, SIX5, TXNDC12, INMT, IKBKB, GALNT2, SPRY3, TGFBR3, HS1BP3, MEX3D, CCBE1, EME2, PRLR, SEC23A, STXBP6, CTSD, HS6ST2, PLD2, HPS5, USP3, STXBP5, TMEM108, MINPP1, TMEM63B, TIMP3, ASAH1, FIGN, GPC4, ATXN1, USP6NL, FOXS1, MRPL16, ARF3, PTPRA, FBXO46, UST, SLC35A5, GLTPD2, ST3GAL2, CKLF, ALS2CL, TBC1D24, YWHAB, RCSD1, FAM174A, GNAI3, CNIH1, IL10RB, ADAT1, CNPY4, RENBP, LBH, NPTN, TMED8, EVA1B, GALNT7, LIPA, BNIP2, ZDHHC17, MRPS6, SLC25A51, RAD51D, FOXC1, TMED2, SLC25A24, MCOLN1, MCFD2, CRYAB, USF2, GALK1, SHARPIN, GREB1, SLC30A7, HOXC6, PPP1R3D, ADCK2, ME2, SNRK, AP4B1, PPOX, PDE5A, ARHGAP22, NCAPD2, DHRS13, PLA2G15, ZYX, CIZ1, SMYD2, SAMD8, EXT2, DNAJA4, ITFG1, SERPINH1, ARFIP2, PGGT1B, XPNPEP3, MTMR6, ESRRG, POFUT2, EHD2, TAPT1, RABL3, CDC50A, OTULINL, KRIT1, BFAR, HS2ST1, CCDC80, ARFGAP3, B3GALT4, PAWR, PPP2R5A, WNT11, ABCA3, CTNNBIP1, BTBD6, RAB6B, DNAAF5, PHPT1, SNX7, CSRP2, GPR137B, BACH2, GPR137, GPR173, NUCB1, NT5DC2, SLF1, TMEM123, PITPNM2, SPCS1, RAPGEF6, TMUB2, FKTN, OGDH, MAPKAPK2, RPN1, FOXL2, PCGF5, AZI2, SLC35F5, NEU1, MALT1, MFN2, IQCE, QRICH2, F8A1, ATP6V0A1, NAXD, TCEAL6, SARAF, SLC4A2, APBB3, PTPN9, LZTR1, ITPKB, GORASP1, DVL1, ZBTB46, COMMD3, TMBIM1, SYVN1, EXTL2, ZBTB4, ARSB, ERGIC3, ARHGAP21, KLB, AHCTF1, EFCAB7, PIEZO1, CLDN9, BLTP3A, GEM, INPP5E, BCL9L, SLC43A1, RNF103, HOXA5, SNX33, GYG1, CASP6, CGREF1, SPNS2, MAFK, ATP1B3, VPS4A, RAB11FIP3, NT5C3A, TMEM88, ULK2, PDXDC1, JAK2, RYR2, SCLY, LTB4R2, RAP1GDS1, APPBP2, KLHL2, PAK3, CGRRF1, PPP1R16B, NIPBL, ZEB2, ANKRD44, DHRS11, SREBF2, STRA6, PDIA5, SCMH1, NR2C1, CTSZ, MICAL2, STARD13, CABLES2, ITGB1, RRAS2, TYRO3, PARVB, SLC23A2, ATXN7L1, ALKBH8, RAP2A, ATP6V0A2, ANKRD13C, CERK, SEC22A, TCF12, HSDL1, TMBIM6, SLC5A3, BIN1, GATA2, GPR180, CNDP2, VIT, PLPBP, ACO1, CDKN2D, TNFAIP3, CDC42EP2, TLR3, PLA2R1, CDKN2A, GNAS, GPX3, NME2, FAM171A1, KRTCAP3, DNAJC22, FBXL8, SH3D19, VASN, TMEM9B, PIK3C2A, SLC35A3, SMAD1, IRX3, LHFPL1, INSR, SOCS5, RNH1, ZDHHC12, SLC35C1, FAM131A, ZHX3, NFIA, CDC42, CRACR2A, RAB43, RINT1, TM9SF4, SLC35B3, NTN3, RAD9A, BBX, CLN8, TMED5, WDR7, BRAF, SLC16A9, CREB3L2, HOXC4, CALU, HEATR5B, APAF1, PRKX, PKDCC, AMOTL1, RGS16, APCDD1, KCNQ5, SLC36A4, NLGN2, HACL2, AIPL1, RASA2, SYDE1, P3H1, ASB1, NFKB2, POGLUT2, OAF, RIT1, HUWE1, DENND2B, B4GALT2, INVS, ROBO2, RPS6KA4, MAN2A2, AKAP9, ABCF3, SUOX, PPP3CB, ABHD6, OSTC, DCXR, ARL10, RTCA, TMEM37, WASHC3, BECN1, FABP3, ZDHHC6, LETMD1, L3MBTL3, CLIC1, ACSF3, ARFGAP1, RHBDF1, LRP10, RRBP1, ARHGEF5, SPCS2, LIN7C, TMBIM4, TMED4, RGL1, GPX8, ABTB2, SUCLA2, PPP2R1A, GAK, ATG4A, TRAF2, UQCC1, ENTPD5, BOC, ERCC5, P4HB, RTL5, AMOTL2, PPP1R11, HDHD3, TPM4, ANKRD23, ATP9B, RPN2, STAT5B, MTHFSD, AP1S3, ATXN1L, AGFG1, SAMD4A, DYDC2, DNMBP, SERTAD2, PPP1R13L, SMAD4, IER5, TBX18, BTD, ZXDB, FBXL19, OSBPL9, LRP2, GAA, SNAP23, KIF3B, MPHOSPH8, DLD, SERPINE2, SDC1, HIPK2, SNX21, HSPB2, IRF2, BASP1, NDUFB7, CLK2, ZC3HAV1L, TMEM9, ATP6AP2, AKAP5, LONRF1, ARCN1, TM9SF1, LMO4, SLCO3A1, GABARAP, ANKRD39, RELA, UBQLN2, MROH1, RILPL2, TMEM14C, CYTH1, DUSP8, ATP6V0B, IRX2, STAG2, PEX5, PTPN14, PHLDB1, CRAT, YAF2, MTARC2, F9, DENND5A, CHN2, COPS9, SLC5A2, PTPN21, LPGAT1, SREBF1, WNT7B, PRSS8, GPKOW, SLC16A1, EFNA3, CD151, TXNDC15, DHX57, FBXL17, TMEM109, PEX5L, CCM2, SPRR3, RHOD, GLT8D1, TMEM135, STAB2, CS, TRMU, KGD4, LRCH3, SNX14, COP1, MAP3K11, BMPER, SC5D, WDR54, DUSP16, KCTD20, INSIG2, ST3GAL5, ARFGEF1, KIAA1217, BICDL2, GRIP1, PHLDB2, GNS, SLC30A6, FOSL2, SLC39A2, TCTA, NOMO1, ANO10, REM2, CLIP1, COBLL1, REEP5, MYO9B, IFNGR1, PRTG, FOXB1, SCYL3, HDLBP, PROK1, SNX25, VRK3, GALE, LAMC2, CERS2, TMEM129, SAV1, TEC, SAR1B, RFX6, FADD, BAG3, ACTG1, RUNDC3B, SLC35G2, NAGK, GRAMD2B, CDKN2C, MAPK8, BRPF1, DNAJB2, APP, PPME1, TBCEL, TMEM86A, RCN1, HSBP1, MLEC, PLXNA1, USP29, CCDC47, ANAPC1, TEK, DPP4, PDIA3, TCEAL8, USP47, TCF25, SEMA4C, CCNT1, RAB3A, IGF2BP3, MTPN, ARL1, VKORC1L1, TRAPPC1, VPS26C, EDN1, XPNPEP1, RPL13A, CD200, LARGE2, MPZL2, MAGED2, ARF4, EPN2, GAS2L3, PRKD1, ORAI1, FBF1, B3GAT3, ARPC2, INPPL1, WDR13, ERN1, KIF21A, TMEM18, RFXANK, ATP2A2, SOAT1, LGALS7, MAP3K12, CASKIN2, CAPN10, FAM149A, PFKM, REEP3, SH3PXD2B, LARGE1, TCN2, LAMB2, MAST3, QPCTL, BMAL2, TMEM128, TSPAN5
